Paper: PMC10567109
Source: Rummagene, which extracts columns of genes from supplementary tables. Genes are given as human symbols even where the study used another organism, and not in the table's order.

Column: elife-85056-supp6.xlsx-Supplementary_File_6-Supplementary_File_6_Progressively_up_or_down_regulated_genes_over_the_period_from_day_0_to_day_10
Caption: 11 genes in native islets that were significantly altered during this period (Figure 5a, **Supplementary file 6**)  Progressively up- or downregulated genes over the period from day 0 to day 10
Genes (567): A2M ABI3 ACAD8 ACSM3 ACTR5 ACVRL1 ADAMTS1 ADAMTS12 ADAMTS4 ADAMTS5 ADAMTS7 ADAMTS9 ADAMTSL2 ADGRF5 ADGRG1 ADM AEBP1 AK4 AKR1C2 AKR1C3 ALB ALDH1A3 AMDHD2 AMT ANGPT2 ANGPTL2 ANGPTL4 ANKRD1 ANO1 ANO6 ANPEP ANXA2 APOE ARAP2 ARC AREG ARHGAP19 ARHGAP31 ARHGAP42 ARHGDIB ARL5B ARRDC2 ASB16 ATF3 ATG16L2 ATP1B3 ATPSCKMT AXL B3GNT2 B3GNT5 B4GALT5 BACH2 BAMBI BBS9 BCAT1 BCL2L11 BDKRB2 BGN BHLHE40 BIRC3 BMP2K BNIP5 BTG2 BZW2 C11orf96 C1QB C1QC C1R C1orf54 C2CD2 C2CD4A C2CD4B C3 C3orf52 CAMK2G CARMIL3 CAV1 CAV2 CAVIN1 CBARP CCDC198 CCDC28B CCDC6 CCDC62 CCL2 CCN1 CCN2 CD200 CD44 CD68 CD74 CD9 CD93 CDC42EP1 CDH11 CDR2 CEMIP CFAP70 CFB CFTR CHGB CHKB CIT CLCN4 CLDN1 CLDN4 CNN2 COL15A1 COL16A1 COL18A1 COL1A1 COL1A2 COL3A1 COL4A1 COL4A2 COL5A1 COL5A3 COL6A3 CP CPA1 CREB5 CREM CRISPLD2 CRP CRYAB CRYZL2P-SEC16B CSPG4 CSRNP1 CSRP1 CSRP2 CTRB2 CTSB CTSF CTSS CXCL1 CXCL2 CXCL3 CXCL6 CXCL8 CYGB DAB2 DDIT4 DENND6B DHCR24 DKK3 DLK1 DNAJB5 DPYSL3 DUOX2 DUOXA2 DUSP4 DUSP5 EDNRA EEPD1 EGFR EGR1 EGR2 EGR3 EGR4 EHD2 EHD4 EHHADH ELF3 EMILIN1 EMP1 ENAM ENC1 ENG EOLA1 EPHA2 EPPK1 EPS8 ERG ERRFI1 ESAM ESM1 ETS2 EXD3 F2R FAM43A FFAR1 FGA FGFRL1 FGG FGL2 FILIP1L FKBP10 FKBP11 FLNA FLRT3 FLT1 FMNL3 FMOD FN1 FOS FOSL1 FOSL2 FOXC1 FPR3 FREM1 FSTL1 G6PC2 GADD45A GADD45B GAREM1 GAS6 GASK1B GATA2 GBP1 GBP2 GBP3 GCH1 GCOM1 GEM GGT1 GJA1 GLA GLIPR1 GNA13 GNB4 GNG11 GNG5 GOLGA8O GPNMB GPRC5A GPRC5B GRAMD4 GREM2 GSN GULP1 HCK HERPUD1 HES1 HEYL HGF HK1 HK2 HLA-B HMOX1 HOMER1 HOMER3 HOPX HSPA6 HSPG2 HTRA3 HYKK ICAM1 ID3 IER2 IER5L IFITM2 IFITM3 IFRD1 IGFBP3 IGFBP4 IGSF3 IL32 IL4R INHBA IRS2 ISG20 ITGA2 ITGA5 ITGB6 JAG1 JCAD JOSD1 JUN JUNB KCNQ2 KDR KIRREL1 KLF10 KLF13 KLF4 KLF5 KLF6 KLHDC8A KLHL29 KRT17 KRT19 KRT23 KRT7 KY LAMA4 LAMB3 LAMC2 LAPTM5 LCN2 LDHA LDLRAD3 LGALS1 LGALS3 LHFPL2 LIF LMCD1 LRRC28 LRRC3 LRRC32 LRRC34 LRRC59 LSM11 LTBP1 LUM LXN LYZ MACC1 MAFF MAP3K15 MAP3K20 MAPK12 MCAM MEDAG MET METTL9 MEX3B MFHAS1 MIDN MLPH MMP1 MMP14 MMP7 MMS22L MPZL2 MSC MSN MST1 MT1E MT1X MT2A MUC1 MXD3 MXRA5 MYC MYH7B MYL9 MYO1E MYOF NBPF14 NEK6 NFATC1 NFIL3 NFKB2 NFKBIA NID1 NID2 NIFK NMUR2 NOTCH2 NOTCH3 NPAS4 NPY NR0B1 NR4A1 NR4A2 NR4A3 NRARP NRP1 NRP2 NRSN1 NTN4 NUAK1 NUDT14 NUDT6 NUGGC NXPH4 OLFM4 OSMR OVCA2 PAG1 PCDHB13 PCDHGA10 PCDHGA9 PDE4D PDE5A PDGFA PDGFB PDGFRB PDK4 PDLIM3 PDLIM4 PDZK1IP1 PEAK1 PECAM1 PGR PHLDA1 PHYHIP PIEZO1 PIGR PLAU PLAUR PLEKHO1 PLK2 PLOD2 PLVAP PMAIP1 PMEPA1 PNMA8C PODXL PPARGC1A PPP1R18 PRAG1 PRDM1 PRG4 PRLR PRMT7 PROM1 PRSS2 PRSS23 PRSS8 PTGDR2 PTP4A1 PTPN14 PTPRB PTPRH PXDN RAB11FIP1 RARRES2 RASD1 RASEF RASGRP3 RASSF4 RBM38 RCN3 REG1A REG1B REG3A REST RFTN1 RGCC RGS2 RGS9 RHBDF1 RHOB RHOV RIN2 RND1 RND3 RNF215 RNF24 RPS9 RSU1 RTTN RUNX1 S100A13 S100A6 S1PR3 S1PR5 SAMD11 SAT1 SCD SCRT1 SDC4 SEC31B SEMA3B SEMA7A SERPINA3 SERPINA5 SERPINB2 SERPINE1 SERPING1 SERPINH1 SFRP2 SFRP5 SGK1 SH3BP4 SHISAL2A SIAE SIDT1 SLC18A2 SLC46A1 SLFN11 SLITRK1 SMIM24 SMOX SMTN SNAP25 SOCS3 SOD3 SOX18 SOX4 SPARC SPATA24 SPINK1 SPNS2 SPOCK2 SPON2 SPP1 SPRY2 SRF SRGN STBD1 STC1 STK17A STOM SV2C SVIL SYNPO SYT17 TAC1 TACSTD2 TAFA4 TAMALIN TBX3 TCIM TEAD2 TELO2 TFPI2 TGFB1I1 TGFB2 TGFBI TGFBR2 TGM2 THBS1 THBS2 THEMIS2 THY1 TIMP1 TIMP3 TM4SF1 TMEM126A TNFAIP2 TNFAIP3 TNFRSF11A TNFRSF11B TNFRSF12A TNFSF10 TOP2A TPM2 TPM4 TRIM46 TRIM47 TRPV6 TSNARE1 TUBB6 TXK TYSND1 UACA UBD UGCG URB2 USH1C VANGL1 VANGL2 VASP VCAM1 VGF VILL VIM VMP1 VPS37B VWC2L VWF WDR1 WEE1 WWTR1 XBP1 YAP1 YBX3 ZC3H12A ZEB2 ZFP36L1 ZNF165 ZNF331 ZNF469 ZNF792 ZYX

Column: elife-85056-supp1.xlsx-Supplementary_File_1-Supplementary_File_1_scRNA-seq_analysis_of_GSE84133_dataset_revealed_genes_that_are_differentially_expressed_between_islet_-cells_and_β-cells
Caption: in cadaveric islet α-cells and β-cells, respectively (false discovery rate [FDR]<0.1, fold change [FC]>1.5, **Supplementary file 1**)  Single-cell RNA-sequencing (scRNA-seq) analysis of GSE84133 dataset revealed genes that are differentially expressed between islet α-cells and β-cells
Genes (71): ACTB ALDH1A1 ARX B2M BTG2 CALY CAMK2G CD99 CFL1 CHGB CLU COTL1 CRYBA2 CST3 CTSZ CYSTM1 EMC10 EZR F10 FABP5 FEV FOS FXYD3 FXYD5 FXYD6 GC GCG GLS GPX3 H1-10 HSPB1 IGFBP2 IGFBP7 IRX2 ITGB1 JUN KCTD12 LOXL4 LRPAP1 MDK MUC13 NBL1 NPC2 NUCB1 PALLD PAPPA2 PCSK2 PDK4 PLD3 PLIN3 PTP4A1 PTP4A3 RGS4 RHOB RNASEK SERPINA1 SLC22A17 SLC7A2 SMIM24 SMOC1 SPINT2 TAPBP TM4SF4 TMEM176A TMEM176B TMSB4X TTR VGF VIM VSTM2L ZFP36

Column: elife-85056-supp1.xlsx-Supplementary_File_1-Unnamed_5; elife-85056-supp2.xlsx-Supplementary_File_2-Unnamed_7; elife-85056-supp3.xlsx-Supplementary_File_3-Unnamed_20
Genes (67): ABCC8 ADCYAP1 C1QL1 CDKN1A CDKN1C CNP CPE DHRS2 DLK1 DNAJB9 EEF1B2 EIF4A2 ELMO1 ENO1 ERO1B FXYD2 G6PC2 GAD2 GNAS GSN HADH HOPX HSP90B1 HSPA5 IAPP ID1 IER3 IGF2 INS MAFA NKX6-1 NLRP1 NPTX2 P4HB PCP4 PCSK1 PDX1 PPDPF PPP1R1A PRSS23 RASD1 RBP4 RPL24 RPL3 RPL4 RPL6 RPL7 RPS25 RPS26 RPS4X RPS6 SCGN SEC11C SLC39A14 SLC6A6 SORL1 SPP1 STX1A TIMP2 TOMM7 TSC22D1 TSPAN1 TSPAN13 TUBB2B UCHL1 VEGFA WLS

Column: elife-85056-supp2.xlsx-Supplementary_File_2-Supplementary_File_2_Changes_in_expression_levels_of_-cell_enriched_and_β-cell_enriched_genes_in_sorted_-cells_on_day_0
Caption: islets on day 0 (FDR < 0.1; FC > 2 or FC < –2, **Supplementary file 2**)  Changes in expression levels of α-cell enriched and β-cell enriched genes in sorted α-cells on day 0
Genes (74): ACTB ALDH1A1 ARX B2M BTG2 CALY CAMK2G CD99 CFL1 CHGB CLU COTL1 CRYBA2 CST3 CTSZ CYSTM1 EMC10 EZR F10 FABP5 FEV FOS FXYD3 FXYD5 FXYD6 GC GCG GLS GPX3 H1-10 HLA-A HLA-C HLA-E HSPB1 IGFBP2 IGFBP7 IRX2 ITGB1 JUN KCTD12 LOXL4 LRPAP1 MDK MUC13 NBL1 NPC2 NUCB1 PALLD PAPPA2 PCSK2 PDK4 PLD3 PLIN3 PTP4A1 PTP4A3 RGS4 RHOB RNASEK SERPINA1 SLC22A17 SLC7A2 SMIM24 SMOC1 SPINT2 TAPBP TM4SF4 TMEM176A TMEM176B TMSB4X TTR VGF VIM VSTM2L ZFP36
